Paper: PMC11253010 (part 1 of 3)
Source: Rummagene, which extracts columns of genes from supplementary tables. Genes are given as human symbols even where the study used another organism, and not in the table's order.

Column: pnas.2403581121.sd01.xlsx-Sheet1-Column2
Genes (333): AAR2 AASS AATF ABCC1 ACAD9 ACADM ACE2 ACSL3 ADAM9 ADAMTS1 AGPS AKAP8 AKAP8L AKAP9 ALG11 ALG5 ALG8 ANO6 AP2A2 AP2M1 AP3B1 ARF6 ARL6IP6 ATE1 ATP13A3 ATP1B1 ATP5MG ATP6AP1 ATP6V1A BAG5 BCKDK BCS1L BRD2 BRD4 BZW2 C1orf50 CCDC86 CDK5RAP2 CENPF CEP112 CEP135 CEP250 CEP350 CEP43 CEP68 CHMP2A CHPF CHPF2 CISD3 CIT CLCC1 CLIP4 CNTRL COL6A1 COLGALT1 COMT COQ8B CRTC3 CSDE1 CSNK2A2 CSNK2B CUL2 CWC27 CYB5B CYB5R3 DCAF7 DCAKD DCTPP1 DDX10 DDX21 DNAJC11 DNAJC19 DNMT1 DPH5 DPY19L1 ECSIT EDEM3 EIF4E2 EIF4H ELOB ELOC EMC1 ERC1 ERGIC1 ERLEC1 ERMP1 ERO1B ERP44 ETFA EXOSC2 EXOSC3 EXOSC5 EXOSC8 F2RL1 FAM162A FAM8A1 FAR2 FASTKD5 FBLN5 FBN1 FBN2 FBXL12 FKBP10 FKBP15 FKBP7 FOXRED2 FYCO1 G3BP1 G3BP2 GCC1 GCC2 GDF15 GFER GGCX GGH GHITM GIGYF2 GLA GNB1 GNG5 GOLGA2 GOLGA3 GOLGA7 GOLGB1 GORASP1 GPAA1 GPX1 GRIPAP1 GRPEL1 GTF2F2 HDAC2 HEATR3 HECTD1 HMOX1 HOOK1 HS2ST1 HS6ST2 HSBP1 HYOU1 IDE IL17RA IMPDH2 INHBE INTS4 ITGB1 JAKMIP1 LARP1 LARP4B LARP7 LMAN2 LOX MAP7D1 MARK1 MARK2 MARK3 MAT2B MDN1 MEPCE MFGE8 MIB1 MIPOL1 MOGS MOV10 MPHOSPH10 MRPS2 MRPS25 MRPS27 MRPS5 MTARC1 MTCH1 MYCBP2 NARS2 NAT14 NDFIP2 NDUFAF1 NDUFAF2 NDUFB9 NEK9 NEU1 NGDN NGLY1 NHERF1 NIN NINL NLRX1 NOL10 NPC2 NPTX1 NSD2 NUP210 NUP214 NUP54 NUP58 NUP62 NUP88 NUP98 NUTF2 OS9 PABPC1 PABPC4 PCNT PCSK6 PDE4DIP PDZD11 PIGO PIGS PITRM1 PKP2 PLAT PLD3 PLEKHA5 PLEKHF2 PLOD2 PMPCA PMPCB POFUT1 POGLUT2 POGLUT3 POLA1 POLA2 POR PPIL3 PPT1 PRIM1 PRIM2 PRKACA PRKAR2A PRKAR2B PRRC2B PSMD8 PTBP2 PTGES2 PUSL1 PVR QSOX2 RAB10 RAB14 RAB18 RAB1A RAB2A RAB5C RAB7A RAB8A RAE1 RALA RAP1GDS1 RBM28 RBM41 RBX1 RDX REEP5 REEP6 RETREG3 RHOA RIPK1 RNF41 RPL36 RRP9 RTN4 SAAL1 SBNO1 SCAP SCARB1 SCCPDH SDF2 SELENOS SEPSECS SIGMAR1 SIL1 SIRT5 SLC25A21 SLC27A2 SLC30A6 SLC30A7 SLC30A9 SLC44A2 SLU7 SMOC1 SNIP1 SPART SRP19 SRP54 SRP72 STC2 STOM STOML2 SUN2 TAPT1 TARS2 TBCA TBK1 TBKBP1 TCF12 THTPA TIMM10 TIMM10B TIMM29 TIMM8B TIMM9 TLE1 TLE3 TLE5 TM2D3 TMED5 TMEM39B TMEM97 TOMM70 TOR1A TOR1AIP1 TRIM59 TRMT1 TSLIG3A TUBGCP2 TUBGCP3 TYSND1 UBAP2 UBAP2L UBXN8 UGGT2 UPF1 USP13 USP54 VPS11 VPS39 WASHC4 WFS1 YIF1A ZC3H18 ZC3H7A ZDHHC5 ZNF318 ZNF503 ZYG11B

Column: pnas.2403581121.sd01.xlsx-Sheet1-Column3
Genes (266): AAR2 AASS ABCC1 ACAD9 ACADM ACSL3 ADAM9 ADAMTS1 AGPS AKAP8 AKAP8L AKAP9 ALG11 ALG5 ANO6 AP2A2 AP2M1 AP3B1 ARF6 ARL6IP6 ATE1 ATP13A3 ATP1B1 ATP6AP1 ATP6V1A BAG5 BCKDK BCS1L BRD4 BZW2 C1orf50 CCDC86 CDK5RAP2 CENPF CEP112 CEP350 CEP68 CHMP2A CHPF CHPF2 CISD3 CIT CLCC1 COL6A1 COLGALT1 COMT CRTC3 CSDE1 CSNK2A2 CSNK2B CUL2 CYB5B CYB5R3 DCAF7 DCAKD DCTPP1 DDX10 DDX21 DNAJC11 DNAJC19 DNMT1 DPH5 DPY19L1 ECSIT EIF4E2 EIF4H EMC1 ERC1 ERGIC1 ERLEC1 ERMP1 ERP44 ETFA EXOSC2 EXOSC3 EXOSC5 EXOSC8 FAM162A FAM8A1 FASTKD5 FBLN5 FBN1 FBN2 FKBP10 FKBP15 FKBP7 FYCO1 G3BP1 G3BP2 GCC1 GCC2 GDF15 GFER GGCX GGH GHITM GIGYF2 GLA GNB1 GNG5 GOLGA2 GOLGA3 GOLGA7 GOLGB1 GORASP1 GPAA1 GPX1 GRIPAP1 GRPEL1 GTF2F2 HDAC2 HEATR3 HECTD1 HMOX1 HOOK1 HS2ST1 HSBP1 HYOU1 IDE IL17RA IMPDH2 INTS4 ITGB1 LARP1 LARP4B LARP7 LMAN2 LOX MAP7D1 MARK1 MARK2 MARK3 MAT2B MDN1 MEPCE MFGE8 MOGS MOV10 MPHOSPH10 MRPS2 MRPS25 MRPS27 MRPS5 MTCH1 MYCBP2 NARS2 NAT14 NDUFAF1 NDUFAF2 NDUFB9 NEK9 NEU1 NGLY1 NHERF1 NLRX1 NPC2 NUP210 NUP214 NUP54 NUP62 NUP88 NUP98 NUTF2 OS9 PABPC1 PABPC4 PCNT PCSK6 PDE4DIP PDZD11 PIGO PIGS PITRM1 PKP2 PLAT PLD3 PLEKHA5 PLOD2 PMPCA PMPCB POFUT1 POR PPIL3 PPT1 PRKACA PRKAR2A PRKAR2B PRRC2B PSMD8 PTBP2 PTGES2 PVR QSOX2 RAB10 RAB14 RAB18 RAB1A RAB2A RAB5C RAB7A RAB8A RAE1 RALA RAP1GDS1 RBM28 RBX1 RDX REEP5 REEP6 RHOA RIPK1 RPL36 RTN4 SAAL1 SCAP SCARB1 SCCPDH SDF2 SIGMAR1 SIL1 SIRT5 SLC30A6 SLC30A7 SLC30A9 SLC44A2 SNIP1 SRP19 SRP54 SRP72 STC2 STOM STOML2 SUN2 TAPT1 TARS2 TBCA TBK1 TCF12 TIMM10 TIMM10B TIMM8B TIMM9 TLE3 TMED5 TMEM39B TMEM97 TOR1A TOR1AIP1 TRMT1 TSLIG3A TUBGCP2 TUBGCP3 TYSND1 UBAP2 UBAP2L UGGT2 UPF1 USP13 VPS11 VPS39 WFS1 YIF1A ZC3H18 ZC3H7A ZDHHC5 ZNF318

Column: pnas.2403581121.sd01.xlsx-Sheet1-Column4
Genes (107): ABCC1 ACE2 ACSL3 ADAM9 AGPS AKAP8L AKAP9 AP3B1 ARF6 ATP13A3 ATP1B1 BCKDK BRD4 BZW2 CCDC86 CDK5RAP2 CENPF CEP112 CEP350 CEP68 CHPF2 CIT CLCC1 CRTC3 CSNK2B DCAKD DDX21 EIF4E2 EMC1 ERC1 ERGIC1 ETFA EXOSC3 FAM8A1 FBN1 FKBP15 FKBP7 FYCO1 G3BP1 GCC1 GCC2 GFER GGCX GIGYF2 GOLGA2 GOLGA3 GOLGB1 GRIPAP1 GTF2F2 HDAC2 HECTD1 HMOX1 IMPDH2 LARP1 LARP4B LARP7 MAP7D1 MARK1 MARK2 MARK3 MDN1 MEPCE MFGE8 MOV10 MRPS27 MYCBP2 NEK9 NHERF1 NLRX1 NUP214 NUP88 NUP98 OS9 PCNT PDE4DIP PKP2 PLEKHA5 PRKACA PRKAR2A PRKAR2B PRRC2B PTBP2 PVR RAB8A RDX RIPK1 RTN4 SCARB1 SNIP1 SRP19 SRP72 SUN2 TCF12 TLE3 TMED5 TMEM39B TOR1AIP1 TRMT1 TUBGCP3 UBAP2L UPF1 USP13 WFS1 ZC3H18 ZC3H7A ZDHHC5 ZNF318

Column: pnas.2403581121.sd02.xlsx-4_miRNA_Targets-Unnamed_5; pnas.2403581121.sd02.xlsx-4_miRNA_Targets-Unnamed_24
Genes (944): A1CF AAK1 ABCA1 ABCA10 ABCG2 ABHD3 ABL2 ABRAXAS2 ACADVL ACSBG2 ACTL6A ACTR8 ADAM18 ADAM9 ADAT2 ADCY1 ADRB1 AEBP2 AFAP1L1 AGFG2 AGO1 AHNAK AHR AHRR AIFM1 AKAP5 AKTIP ALDH1L2 ALX4 AMER2 AMOTL1 ANK2 ANKRD13C ANKRD17 ANKRD29 ANKRD45 ANKRD50 ANKRD52 ANKRD55 ANO6 AOPEP APBB2 APOBEC4 APP ARHGAP24 ARHGAP29 ARHGAP30 ARHGEF10 ARHGEF17 ARHGEF18 ARHGEF3 ARID4A ARID4B ARID5B ARIH1 ARL4C ARMC8 ARPP21 ASAH1 ASAP1 ASB13 ASCC3 ASF1A ASF1B ASXL2 ASXL3 ATAD2 ATE1 ATF6B ATP2C1 ATP6V0B ATXN1 ATXN3 AVL9 BAMBI BARX2 BCAP29 BCL11A BCL11B BCL6 BCLAF1 BICC1 BICRAL BLCAP BLOC1S5 BLOC1S6 BLTP3A BNC1 BNIP3L BORCS7 BRMS1L BRWD1 BTBD9 BTG1 C18orf54 C2CD2 C2orf69 C5 C5orf24 C6orf15 C9orf72 CACNA1E CADM2 CAMK2N1 CAMTA1 CAPRIN2 CC2D1A CCDC88A CCND2 CCNJ CCNT1 CCSAP CD44 CDC23 CDCA7 CDK2 CDK6 CDKN2AIP CELF2 CEP126 CFL2 CHAF1A CHN2 CHURC1 CIPC CLIP4 CLOCK CLSTN1 CMKLR1 CMTM4 CMTR2 CNOT6 CNRIP1 COG5 CORO2B CPEB1 CPEB3 CPNE1 CPT1A CREB5 CREBRF CRIM1 CRK CROT CT55 CTSA CUL3 CUX1 CUX2 CXCL1 CXCL12 CXCL14 CXCR4 CYB5D2 CYBB CYBRD1 CYP20A1 CYP26B1 CYP4V2 DAZAP2 DCAF6 DCAF7 DCDC2 DCLK1 DCTN4 DCUN1D1 DCUN1D4 DCUN1D5 DDHD1 DDIAS DENND2A DENND5B DERL2 DGKH DIP2B DIS3 DKK1 DMTF1 DNAI7 DNAJC27 DPP8 DPY19L3 DPYSL5 DRD1 DSTYK DTWD2 DUSP2 DYNC1LI2 DYRK2 DYRK4 E2F2 E2F5 E2F7 ECT2 EDNRB EEIG2 EFNA5 EFR3A EGFR EIF2S1 EIF3M ELAVL2 ELK4 EMSY EPAS1 EPGN EPHA2 EPHA5 ERBB3 ERCC4 ERI1 ERICH3 ERVW-1 ESR1 ESRP1 ESYT2 EXOC5 EXPH5 EZH1 EZHIP FAHD1 FAM117A FAM13C FAM168A FAM168B FAM219B FAM227A FAM50B FAM78A FAT4 FBXL17 FBXL7 FBXO11 FBXO41 FCMR FEM1C FEZ2 FGD4 FGD5 FGL2 FKBP14 FMC1-LUC7L2 FMN1 FMR1 FNDC3A FNDC3B FNIP2 FOXF2 FOXJ3 FOXL2 FOXO3 FRMD4A FRMD4B FRMPD2 FSD1L FSTL5 FYB2 FYCO1 FZD3 FZD6 GAB1 GABPB1 GALNT17 GALNT3 GALNT6 GATAD2B GDAP1 GDF11 GEN1 GK5 GLCE GLIS3 GLUL GMCL1 GNB5 GNG12 GNPDA2 GNS GOLGA1 GON4L GOSR1 GPC6 GPCPD1 GPM6A GPR12 GPR158 GPR161 GPR180 GPR6 GPR65 GPR82 GRB10 GRM5 GRPEL1 GSTM3 GUCA1C GUCY1A1 GUCY1A2 H2AJ H2AZ2 HABP4 HAPSTR1 HAUS5 HAUS8 HBP1 HCFC2 HDAC4 HECTD2 HEG1 HFE HIC2 HIF1AN HIP1 HIPK3 HIVEP2 HLF HMBOX1 HNRNPH3 HNRNPUL2 HOOK3 HOXD8 HP1BP3 HS2ST1 HS3ST3A1 HS3ST4 HYKK IFNLR1 IGHMBP2 IKZF2 ILF3 INHBB INO80 INO80D INTS6 IPO7 IPO9 IPPK IRAK4 IRF1 IRF2 IRF2BP2 IRF9 IRX4 ISM2 ITFG1 ITGB3 ITGB4 ITGB8 ITPRIPL2 ITSN2 JAK1 JAKMIP1 JAZF1 JPT1 KAT2B KBTBD2 KBTBD8 KCNA1 KCNB1 KCNC2 KCND2 KCNJ8 KDM1B KDM2A KDM7A KHK KIAA0513 KIF13A KIF26B KIF2A KIF3B KIF5B KIRREL1 KLF3 KLHL11 KLHL15 KLHL18 KLHL2 KLHL24 KLHL28 KLHL8 KMT2A KMT2C KMT5B KPNA2 KREMEN1 KRTAP1-3 LAMA3 LAMP3 LAMP5 LARP1B LATS2 LCLAT1 LCOR LEFTY1 LEFTY2 LHX6 LHX8 LIF LMO3 LMO4 LPA LRAT LRIT1 LRP2 LRP8 LRPAP1 LRRC58 LRRC66 LSM14B LUC7L2 LYPD6 LYST MACIR MAGEH1 MAGI3 MAN1A1 MANEA MAP1B MAP3K1 MAP3K14 MAP3K2 MAPK10 MAPK9 MARCHF11 MARCHF5 MARCHF8 MASP1 MBD2 MBNL2 MBNL3 MCC MCCD1 MCL1 MCM3 MECP2 MED12L MED17 MED8 MEF2A MEF2C METAP1 MEX3A MFAP3L MFAP5 MFN2 MGAT5 MIB1 MICA MIER3 MIGA2 MINK1 MIXL1 MKNK2 MKRN1 MLH1 MLLT6 MMP24 MNT MOB1B MPC1 MRE11 MRPL42 MRS2 MSL1 MTA3 MTCP1 MTF1 MTMR3 MTMR4 MTUS1 MXD1 MXD3 MYBL1 MYCN MYLK MYO19 MYO1D MYOCD MYRF MYT1L NAA35 NAPEPLD NCOA3 NCOA7 NDUFAF3 NELL2 NFIA NFIB NFX1 NFYA NHLH2 NHLRC2 NHLRC3 NHSL3 NOL7 NPAP1 NPAS3 NR2C1 NR2C2 NR2E1 NR2F2 NR4A2 NR4A3 NSMCE3 NTN4 NUFIP2 OLFM3 OPA3 OR51E1 ORMDL3 OSBPL5 OSBPL8 OSTM1 OXR1 P2RY14 P3R3URF-PIK3R3 PAF1 PAG1 PAK2 PAK5 PALS1 PAM PAPOLA PAPPA PARP8 PBK PBLD PBX3 PCDHA1 PCDHA10 PCDHA11 PCDHA12 PCDHA13 PCDHA2 PCDHA3 PCDHA4 PCDHA5 PCDHA6 PCDHA7 PCDHA8 PCDHAC1 PCDHAC2 PDE12 PDE4D PDE8A PDIK1L PDK3 PEAK1 PECAM1 PFKP PFN2 PGBD5 PHACTR4 PHC3 PHF12 PHF14 PHF2 PHIP PHKA1 PHLPP2 PIGA PIGM PIK3CA PIK3R3 PIKFYVE PIP4K2A PKD2 PKHD1 PKN2 PKP1 PLA2G3 PLAG1 PLAGL2 PLCL1 PLEKHS1 PLSCR4 PLXDC2 PLXNC1 PNN POLE3 POLK POLQ PON2 POU2F1 PPARA PPARGC1B PPM1L PPP1R37 PPP3R1 PPP4R3B PPP6C PRDM16 PRDM4 PRDM8 PRKAA1 PROX1 PRR11 PRR16 PRR27 PRRG1 PRRG4 PSD3 PTGDR PTGDR2 PTPDC1 PTPN21 PTPRD PTPRT PURB PXYLP1 QNG1 QRSL1 R3HDM1 RAB11A RAB11FIP1 RAB11FIP5 RAB22A RAB27B RAB2A RAB3B RAB5C RAB8A RABEP1 RABGAP1 RACGAP1 RAD18 RAD23B RALGDS RAPGEF5 RAPGEFL1 RASAL2 RASGEF1A RASSF2 RB1CC1 RBBP7 RBBP9 RBL1 RBL2 RBM12B RBM44 RCOR3 RDX RECK REEP3 RELA RELCH RELL1 REST RETREG3 RFLNA RFX3 RGL1 RGMA RGMB RGS9BP RHOC RIMKLA RNASE4 RNASEL RND3 RNF216 RNF38 RNF6 RNH1 ROCK2 RORA RORB RPS6KA1 RPS6KA3 RPS6KA6 RRAGD RSBN1 RSBN1L RSF1 RTL6 RTN1 RUBCN RUNX1 RUNX2 RXFP1 RYR2 SAMD12 SAR1B SBNO1 SC5D SCARA5 SCN2A SDC1 SEC16A SEC16B SEC22C SEC23A SEMA3C SEPTIN3 SERF1A SERF1B SERPINB12 SERTAD2 SETBP1 SETD7 SETD9 SH2D7 SH3GLB1 SH3TC2 SHC4 SHCBP1 SIK1 SIRPA SKIDA1 SLAIN1 SLAIN2 SLC14A1 SLC15A2 SLC16A10 SLC16A6 SLC16A9 SLC17A6 SLC22A23 SLC22A3 SLC24A2 SLC25A36 SLC33A1 SLC35E1 SLC39A6 SLC40A1 SLC43A2 SLC45A2 SLC46A3 SLC49A4 SLC4A8 SLC6A13 SLC6A9 SLC9A7 SMAD2 SMARCC2 SMIM14 SMNDC1 SMU1 SMYD2 SNAP47 SNIP1 SNRK SNTB2 SNX21 SNX5 SNX8 SOD1 SON SOS1 SOWAHC SOX6 SPACA4 SPIDR SPOP SPOPL SPRED1 SPRYD3 SPTLC2 SQSTM1 SRCIN1 SRPRB SRSF3 SS18L1 SSX2IP ST3GAL1 ST3GAL5 ST7L STK33 STXBP5L SUCO SUV39H1 SUZ12 SYDE1 SYDE2 SYNC SYNPO2 SYTL4 TAGAP TANC1 TAOK1 TAPT1 TARDBP TBC1D2 TBC1D20 TBC1D8B TBCEL TCAIM TENM2 TESK2 TET1 TET2 TET3 TEX2 TFAP4 TFEC TGFBR2 TGM2 THAP5 THAP6 TIAM1 TIMM17A TIMP3 TIPARP TLCD3A TLE4 TMEM100 TMEM123 TMEM167A TMEM170B TMEM183A TMEM62 TMEM64 TMEM86A TMTC2 TMUB2 TNFAIP1 TNIK TNKS2 TNRC18 TNRC6C TOP3A TOX TOX3 TP53INP1 TP63 TP73 TRAPPC14 TRDMT1 TRDN TRERF1 TRIB1 TRIM36 TRIM38 TRIM6 TRIM66 TRIP11 TRMT9B TRPS1 TRPV6 TSEN34 TSHZ2 TSHZ3 TTPAL TUSC2 TWF1 TXNIP UBE2B UBE2J1 UBE2Q2 UBE2W UBE3A UBN1 UBR3 UHMK1 UHRF2 ULK1 UNC80 UNK UNKL UQCC3 UQCC4 UQCC6 USB1 USP16 USP24 USP38 USP46 USP9X VDR VEGFA VLDLR VPS35 VPS53 VSX1 VTI1A VWA5A WDR26 WDR37 WDR5B WEE1 WFS1 WNT9B YOD1 YPEL2 YTHDF3 ZBTB11 ZBTB18 ZBTB21 ZBTB25 ZBTB33 ZBTB41 ZBTB43 ZBTB5 ZBTB6 ZBTB7A ZBTB9 ZC3H12C ZC3H13 ZCCHC24 ZDHHC8 ZFHX4 ZFP1 ZFP91 ZFPM1 ZFPM2 ZFX ZFYVE26 ZKSCAN1 ZMYM2 ZMYND11 ZNF148 ZNF2 ZNF224 ZNF230 ZNF25 ZNF250 ZNF260 ZNF264 ZNF362 ZNF367 ZNF385A ZNF500 ZNF512B ZNF530 ZNF532 ZNF568 ZNF652 ZNF664-RFLNA ZNF704 ZNF711 ZNF714 ZNF75A ZNF77 ZNF776 ZNF800 ZNF805 ZNF827 ZNFX1 ZNRF3 ZRANB1 ZSCAN12 ZXDA ZXDB

Column: pnas.2403581121.sd02.xlsx-4_miRNA_Targets-Unnamed_15
Genes (944): A1CF AAK1 ABCA1 ABCA10 ABCG2 ABHD3 ABL2 ABRAXAS2 ACADVL ACSBG2 ACTL6A ACTR8 ADAM18 ADAM9 ADAT2 ADCY1 ADRB1 AEBP2 AFAP1L1 AGFG2 AGO1 AHNAK AHR AHRR AIFM1 AKAP5 AKTIP ALDH1L2 ALX4 AMER2 AMOTL1 ANK2 ANKRD13C ANKRD17 ANKRD29 ANKRD45 ANKRD50 ANKRD52 ANKRD55 ANO6 AOPEP APBB2 APOBEC4 APP ARHGAP24 ARHGAP29 ARHGAP30 ARHGEF10 ARHGEF17 ARHGEF18 ARHGEF3 ARID4A ARID4B ARID5B ARIH1 ARL4C ARMC8 ARPP21 ASAH1 ASAP1 ASB13 ASCC3 ASF1A ASF1B ASXL2 ASXL3 ATAD2 ATE1 ATF6B ATP2C1 ATP6V0B ATXN1 ATXN3 AVL9 BAMBI BARX2 BCAP29 BCL11A BCL11B BCL6 BCLAF1 BICC1 BICRAL BLCAP BLOC1S5 BLOC1S6 BLTP3A BNC1 BNIP3L BORCS7 BRMS1L BRWD1 BTBD9 BTG1 C18orf54 C2CD2 C2orf69 C5 C5orf24 C6orf15 C9orf72 CACNA1E CADM2 CAMK2N1 CAMTA1 CAPRIN2 CC2D1A CCDC88A CCND2 CCNJ CCNT1 CCSAP CD44 CDC23 CDCA7 CDK2 CDK6 CDKN2AIP CELF2 CEP126 CFL2 CHAF1A CHN2 CHURC1 CIPC CLIP4 CLOCK CLSTN1 CMKLR1 CMTM4 CMTR2 CNOT6 CNRIP1 COG5 CORO2B CPEB1 CPEB3 CPNE1 CPT1A CREB5 CREBRF CRIM1 CRK CROT CT55 CTSA CUL3 CUX1 CUX2 CXCL1 CXCL12 CXCL14 CXCR4 CYB5D2 CYBB CYBRD1 CYP20A1 CYP26B1 CYP4V2 DAZAP2 DCAF6 DCAF7 DCDC2 DCLK1 DCTN4 DCUN1D1 DCUN1D4 DCUN1D5 DDHD1 DDIAS DENND2A DENND5B DERL2 DGKH DIP2B DIS3 DKK1 DMTF1 DNAI7 DNAJC27 DPP8 DPY19L3 DPYSL5 DRD1 DSTYK DTWD2 DUSP2 DYNC1LI2 DYRK2 DYRK4 E2F2 E2F5 E2F7 ECT2 EDNRB EEIG2 EFNA5 EFR3A EGFR EIF2S1 EIF3M ELAVL2 ELK4 EMSY EPAS1 EPGN EPHA2 EPHA5 ERBB3 ERCC4 ERI1 ERICH3 ERVW-1 ESR1 ESRP1 ESYT2 EXOC5 EXPH5 EZH1 EZHIP FAHD1 FAM117A FAM13C FAM168A FAM168B FAM219B FAM227A FAM50B FAM78A FAT4 FBXL17 FBXL7 FBXO11 FBXO41 FCMR FEM1C FEZ2 FGD4 FGD5 FGL2 FKBP14 FMC1-LUC7L2 FMN1 FMR1 FNDC3A FNDC3B FNIP2 FOXF2 FOXJ3 FOXL2 FOXO3 FRMD4A FRMD4B FRMPD2 FSD1L FSTL5 FYB2 FYCO1 FZD3 FZD6 GAB1 GABPB1 GALNT17 GALNT3 GALNT6 GATAD2B GDAP1 GDF11 GEN1 GK5 GLCE GLIS3 GLUL GMCL1 GNB5 GNG12 GNPDA2 GNS GOLGA1 GON4L GOSR1 GPC6 GPCPD1 GPM6A GPR12 GPR158 GPR161 GPR180 GPR6 GPR65 GPR82 GRB10 GRM5 GRPEL1 GSTM3 GUCA1C GUCY1A1 GUCY1A2 H2AJ H2AZ2 HABP4 HAPSTR1 HAUS5 HAUS8 HBP1 HCFC2 HDAC4 HECTD2 HEG1 HFE HIC2 HIF1AN HIP1 HIPK3 HIVEP2 HLF HMBOX1 HNRNPH3 HNRNPUL2 HOOK3 HOXD8 HP1BP3 HS2ST1 HS3ST3A1 HS3ST4 HYKK IFNLR1 IGHMBP2 IKZF2 ILF3 INHBB INO80 INO80D INTS6 IPO7 IPO9 IPPK IQSEC1 IRAK4 IRF1 IRF2 IRF2BP2 IRF9 IRX4 ISM2 ITFG1 ITGB3 ITGB4 ITGB8 ITPRIPL2 ITSN2 JAK1 JAKMIP1 JAZF1 JPT1 KAT2B KBTBD2 KBTBD8 KCNA1 KCNB1 KCNC2 KCND2 KCNJ8 KDM1B KDM2A KDM7A KHK KIAA0513 KIF13A KIF26B KIF2A KIF3B KIF5B KIRREL1 KLF3 KLHL11 KLHL15 KLHL18 KLHL2 KLHL24 KLHL28 KLHL8 KMT2A KMT2C KMT5B KPNA2 KREMEN1 KRTAP1-3 LAMA3 LAMP3 LAMP5 LARP1B LATS2 LCLAT1 LCOR LEFTY1 LEFTY2 LHX6 LHX8 LIF LMO3 LMO4 LPA LRAT LRIT1 LRP2 LRP8 LRPAP1 LRRC58 LRRC66 LSM14B LUC7L2 LYPD6 LYST MACIR MAGEH1 MAGI3 MAN1A1 MANEA MAP1B MAP3K1 MAP3K14 MAP3K2 MAPK10 MAPK9 MARCHF11 MARCHF5 MARCHF8 MASP1 MBD2 MBNL2 MBNL3 MCC MCCD1 MCL1 MCM3 MECP2 MED12L MED17 MED8 MEF2A MEF2C METAP1 MEX3A MFAP3L MFAP5 MFN2 MGAT5 MIB1 MICA MIER3 MIGA2 MINK1 MIXL1 MKNK2 MKRN1 MLH1 MLLT6 MMP24 MNT MOB1B MPC1 MRE11 MRPL42 MRS2 MSL1 MTA3 MTCP1 MTF1 MTMR3 MTMR4 MTUS1 MXD1 MXD3 MYBL1 MYCN MYLK MYO19 MYO1D MYOCD MYRF MYT1L NAA35 NAPEPLD NCOA3 NCOA7 NDUFAF3 NELL2 NFIA NFIB NFX1 NFYA NHLH2 NHLRC2 NHLRC3 NHSL3 NOL7 NPAP1 NPAS3 NR2C1 NR2C2 NR2E1 NR2F2 NR4A2 NR4A3 NSMCE3 NTN4 NUFIP2 OLFM3 OPA3 OR51E1 ORMDL3 OSBPL5 OSBPL8 OSTM1 OXR1 P2RY14 P3R3URF-PIK3R3 PAF1 PAG1 PAK2 PAK5 PALS1 PAM PAPOLA PAPPA PARP8 PBK PBLD PBX3 PCDHA1 PCDHA10 PCDHA11 PCDHA12 PCDHA13 PCDHA2 PCDHA3 PCDHA4 PCDHA5 PCDHA6 PCDHA7 PCDHA8 PCDHAC1 PCDHAC2 PDE4D PDE8A PDIK1L PDK3 PEAK1 PECAM1 PFKP PFN2 PGBD5 PHACTR4 PHC3 PHF12 PHF14 PHF2 PHIP PHKA1 PHLPP2 PIGA PIGM PIK3CA PIK3R3 PIKFYVE PIP4K2A PKD2 PKHD1 PKN2 PKP1 PLA2G3 PLAG1 PLAGL2 PLCL1 PLEKHS1 PLSCR4 PLXDC2 PLXNC1 PNN POLE3 POLK POLQ PON2 POU2F1 PPARA PPARGC1B PPM1L PPP1R37 PPP3R1 PPP4R3B PPP6C PRDM16 PRDM4 PRDM8 PRKAA1 PROX1 PRR11 PRR16 PRR27 PRRG1 PRRG4 PSD3 PTAR1 PTGDR PTGDR2 PTPDC1 PTPN21 PTPRD PTPRT PURB PXYLP1 QNG1 QRSL1 R3HDM1 RAB11A RAB11FIP1 RAB11FIP5 RAB22A RAB27B RAB2A RAB3B RAB5C RAB8A RABEP1 RABGAP1 RACGAP1 RAD18 RAD23B RALGDS RAPGEF5 RAPGEFL1 RASAL2 RASGEF1A RASSF2 RB1CC1 RBBP7 RBBP9 RBL1 RBL2 RBM12B RBM44 RCOR3 RDX RECK REEP3 RELA RELCH RELL1 REST RETREG3 RFLNA RFX3 RGL1 RGMA RGMB RGS9BP RHOC RIMKLA RNASE4 RNASEL RND3 RNF216 RNF38 RNF6 RNH1 ROCK2 RORA RORB RPS6KA1 RPS6KA3 RPS6KA6 RRAGD RSBN1 RSBN1L RSF1 RTL6 RTN1 RUBCN RUNX1 RUNX2 RXFP1 RYR2 SAMD12 SAR1B SBNO1 SC5D SCARA5 SCN2A SDC1 SEC16A SEC16B SEC22C SEC23A SEMA3C SEPTIN3 SERF1A SERF1B SERPINB12 SERTAD2 SETBP1 SETD7 SETD9 SH2D7 SH3GLB1 SH3TC2 SHC4 SHCBP1 SIK1 SIRPA SKIDA1 SLAIN1 SLAIN2 SLC14A1 SLC15A2 SLC16A10 SLC16A6 SLC16A9 SLC17A6 SLC22A23 SLC22A3 SLC24A2 SLC25A36 SLC33A1 SLC35E1 SLC39A6 SLC40A1 SLC43A2 SLC45A2 SLC46A3 SLC49A4 SLC4A8 SLC6A13 SLC6A9 SLC9A7 SMAD2 SMARCC2 SMIM14 SMNDC1 SMU1 SMYD2 SNIP1 SNRK SNTB2 SNX21 SNX5 SNX8 SOD1 SON SOS1 SOWAHC SOX6 SPACA4 SPIDR SPOP SPOPL SPRED1 SPRYD3 SPTLC2 SQSTM1 SRCIN1 SRPRB SRSF3 SS18L1 SSX2IP ST3GAL1 ST3GAL5 ST7L STK33 STXBP5L SUCO SUV39H1 SUZ12 SYDE1 SYDE2 SYNC SYNPO2 SYTL4 TAGAP TANC1 TAOK1 TAPT1 TARDBP TBC1D2 TBC1D20 TBC1D8B TBCEL TCAIM TENM2 TESK2 TET1 TET2 TET3 TEX2 TFAP4 TFEC TGFBR2 TGM2 THAP5 THAP6 TIAM1 TIMM17A TIMP3 TIPARP TLCD3A TLE4 TMEM100 TMEM123 TMEM167A TMEM170B TMEM183A TMEM62 TMEM64 TMEM86A TMTC2 TMUB2 TNFAIP1 TNIK TNKS2 TNRC18 TNRC6C TOP3A TOX TOX3 TP53INP1 TP63 TP73 TRAPPC14 TRDMT1 TRDN TRERF1 TRIB1 TRIM36 TRIM38 TRIM6 TRIM66 TRIP11 TRMT9B TRPS1 TRPV6 TSEN34 TSHZ2 TSHZ3 TTPAL TUSC2 TWF1 TXNIP UBE2B UBE2J1 UBE2Q2 UBE2W UBE3A UBN1 UBR3 UHMK1 UHRF2 ULK1 UNC80 UNK UNKL UQCC3 UQCC4 UQCC6 USB1 USP16 USP24 USP38 USP46 USP9X VDR VEGFA VLDLR VPS35 VPS53 VSX1 VTI1A VWA5A WDR26 WDR37 WDR5B WEE1 WFS1 WNT9B YOD1 YPEL2 YTHDF3 ZBTB11 ZBTB18 ZBTB21 ZBTB25 ZBTB33 ZBTB41 ZBTB43 ZBTB5 ZBTB6 ZBTB7A ZBTB9 ZC3H12C ZC3H13 ZCCHC24 ZDHHC8 ZFHX4 ZFP1 ZFP91 ZFPM1 ZFPM2 ZFX ZFYVE26 ZKSCAN1 ZMYM2 ZMYND11 ZNF148 ZNF2 ZNF224 ZNF230 ZNF25 ZNF250 ZNF260 ZNF264 ZNF362 ZNF367 ZNF385A ZNF500 ZNF512B ZNF530 ZNF532 ZNF568 ZNF652 ZNF664-RFLNA ZNF704 ZNF711 ZNF714 ZNF75A ZNF77 ZNF776 ZNF800 ZNF805 ZNF827 ZNFX1 ZNRF3 ZRANB1 ZSCAN12 ZXDA ZXDB

Column: pnas.2403581121.sd02.xlsx-4_miRNA_Targets-Unnamed_34
Genes (943): A1CF AAK1 ABCA1 ABCA10 ABCG2 ABHD3 ABL2 ABRAXAS2 ACADVL ACSBG2 ACTL6A ACTR8 ADAM18 ADAM9 ADAT2 ADCY1 ADRB1 AEBP2 AFAP1L1 AGFG2 AGO1 AHNAK AHR AHRR AIFM1 AKAP5 AKTIP ALDH1L2 ALX4 AMER2 AMOTL1 ANK2 ANKRD13C ANKRD17 ANKRD29 ANKRD45 ANKRD50 ANKRD52 ANKRD55 ANO6 AOPEP APBB2 APOBEC4 APP ARHGAP24 ARHGAP29 ARHGAP30 ARHGEF10 ARHGEF17 ARHGEF18 ARHGEF3 ARID4A ARID4B ARID5B ARIH1 ARL4C ARMC8 ARPP21 ASAH1 ASAP1 ASB13 ASCC3 ASF1A ASF1B ASXL2 ASXL3 ATAD2 ATE1 ATF6B ATP2C1 ATP6V0B ATXN1 ATXN3 AVL9 BAMBI BARX2 BCAP29 BCL11A BCL11B BCL6 BCLAF1 BICC1 BICRAL BLCAP BLOC1S5 BLOC1S6 BLTP3A BNC1 BNIP3L BORCS7 BRMS1L BRWD1 BTBD9 BTG1 C18orf54 C2CD2 C2orf69 C5 C5orf24 C6orf15 C9orf72 CACNA1E CADM2 CAMK2N1 CAMTA1 CAPRIN2 CC2D1A CCDC88A CCND2 CCNJ CCNT1 CCSAP CD44 CDC23 CDCA7 CDK2 CDK6 CDKN2AIP CELF2 CEP126 CFL2 CHAF1A CHN2 CHURC1 CIPC CLIP4 CLOCK CLSTN1 CMKLR1 CMTM4 CMTR2 CNOT6 CNRIP1 COG5 CORO2B CPEB1 CPEB3 CPNE1 CPT1A CREB5 CREBRF CRIM1 CRK CROT CT55 CTSA CUL3 CUX1 CUX2 CXCL1 CXCL12 CXCL14 CXCR4 CYB5D2 CYBB CYBRD1 CYP20A1 CYP26B1 CYP4V2 DAZAP2 DCAF6 DCAF7 DCDC2 DCLK1 DCTN4 DCUN1D1 DCUN1D4 DCUN1D5 DDHD1 DDIAS DENND2A DENND5B DERL2 DGKH DIP2B DIS3 DKK1 DMTF1 DNAI7 DNAJC27 DPP8 DPY19L3 DPYSL5 DRD1 DSTYK DTWD2 DUSP2 DYNC1LI2 DYRK2 DYRK4 E2F2 E2F5 E2F7 ECT2 EDNRB EEIG2 EFNA5 EFR3A EGFR EIF2S1 EIF3M ELAVL2 ELK4 EMSY EPAS1 EPGN EPHA2 EPHA5 ERBB3 ERCC4 ERI1 ERICH3 ERVW-1 ESR1 ESRP1 ESYT2 EXOC5 EXPH5 EZH1 EZHIP FAHD1 FAM117A FAM13C FAM168A FAM168B FAM219B FAM227A FAM50B FAM78A FAT4 FBXL17 FBXL7 FBXO11 FBXO41 FCMR FEM1C FEZ2 FGD4 FGD5 FGL2 FKBP14 FMC1-LUC7L2 FMN1 FMR1 FNDC3A FNDC3B FNIP2 FOXF2 FOXJ3 FOXL2 FOXO3 FRMD4A FRMD4B FRMPD2 FSD1L FSTL5 FYB2 FYCO1 FZD3 FZD6 GAB1 GABPB1 GALNT17 GALNT3 GALNT6 GATAD2B GDAP1 GDF11 GEN1 GK5 GLCE GLIS3 GLUL GMCL1 GNB5 GNG12 GNPDA2 GNS GOLGA1 GON4L GOSR1 GPC6 GPCPD1 GPM6A GPR12 GPR158 GPR161 GPR180 GPR6 GPR65 GPR82 GRB10 GRM5 GRPEL1 GSTM3 GUCA1C GUCY1A1 GUCY1A2 H2AJ H2AZ2 HABP4 HAPSTR1 HAUS5 HAUS8 HBP1 HCFC2 HDAC4 HECTD2 HEG1 HFE HIC2 HIF1AN HIP1 HIPK3 HIVEP2 HLF HMBOX1 HNRNPH3 HNRNPUL2 HOOK3 HOXD8 HP1BP3 HS2ST1 HS3ST3A1 HS3ST4 HYKK IFNLR1 IGHMBP2 IKZF2 ILF3 INHBB INO80 INO80D INTS6 IPO7 IPO9 IPPK IRAK4 IRF1 IRF2 IRF2BP2 IRF9 IRX4 ISM2 ITFG1 ITGB3 ITGB4 ITGB8 ITPRIPL2 ITSN2 JAK1 JAKMIP1 JAZF1 JPT1 KAT2B KBTBD2 KBTBD8 KCNA1 KCNB1 KCNC2 KCND2 KCNJ8 KDM1B KDM2A KDM7A KHK KIAA0513 KIF13A KIF26B KIF2A KIF3B KIF5B KIRREL1 KLF3 KLHL11 KLHL15 KLHL18 KLHL2 KLHL24 KLHL28 KLHL8 KMT2A KMT2C KMT5B KPNA2 KREMEN1 KRTAP1-3 LAMA3 LAMP3 LAMP5 LARP1B LATS2 LCLAT1 LCOR LEFTY1 LEFTY2 LHX6 LHX8 LIF LMO3 LMO4 LPA LRAT LRIT1 LRP2 LRP8 LRPAP1 LRRC58 LRRC66 LSM14B LUC7L2 LYPD6 LYST MACIR MAGEH1 MAGI3 MAN1A1 MANEA MAP1B MAP3K1 MAP3K14 MAP3K2 MAPK10 MAPK9 MARCHF11 MARCHF5 MARCHF8 MASP1 MBD2 MBNL2 MBNL3 MCC MCCD1 MCL1 MCM3 MECP2 MED12L MED17 MED8 MEF2A MEF2C METAP1 MEX3A MFAP3L MFAP5 MFN2 MGAT5 MIB1 MICA MIER3 MIGA2 MINK1 MIXL1 MKNK2 MKRN1 MLH1 MLLT6 MMP24 MNT MOB1B MPC1 MRE11 MRPL42 MRS2 MSL1 MTA3 MTCP1 MTF1 MTMR3 MTMR4 MTUS1 MXD1 MXD3 MYBL1 MYCN MYLK MYO19 MYO1D MYOCD MYRF MYT1L NAA35 NAPEPLD NCOA3 NCOA7 NDUFAF3 NELL2 NFIA NFIB NFX1 NFYA NHLH2 NHLRC2 NHLRC3 NHSL3 NOL7 NPAP1 NPAS3 NR2C1 NR2C2 NR2E1 NR2F2 NR4A2 NR4A3 NSMCE3 NTN4 NUFIP2 OLFM3 OPA3 OR51E1 ORMDL3 OSBPL5 OSBPL8 OSTM1 OXR1 P2RY14 P3R3URF-PIK3R3 PAF1 PAG1 PAK2 PAK5 PALS1 PAM PAPOLA PAPPA PARP8 PBK PBLD PBX3 PCDHA1 PCDHA10 PCDHA11 PCDHA12 PCDHA13 PCDHA2 PCDHA3 PCDHA4 PCDHA5 PCDHA6 PCDHA7 PCDHA8 PCDHAC1 PCDHAC2 PDE4D PDE8A PDIK1L PDK3 PEAK1 PECAM1 PFKP PFN2 PGBD5 PHACTR4 PHC3 PHF12 PHF14 PHF2 PHIP PHKA1 PHLPP2 PIGA PIGM PIK3CA PIK3R3 PIKFYVE PIP4K2A PKD2 PKHD1 PKN2 PKP1 PLA2G3 PLAG1 PLAGL2 PLCL1 PLEKHS1 PLSCR4 PLXDC2 PLXNC1 PNN POLE3 POLK POLQ PON2 POU2F1 PPARA PPARGC1B PPM1L PPP1R37 PPP3R1 PPP4R3B PPP6C PRDM16 PRDM4 PRDM8 PRKAA1 PROX1 PRR11 PRR16 PRR27 PRRG1 PRRG4 PSD3 PTGDR PTGDR2 PTPDC1 PTPN21 PTPRD PTPRO PTPRT PURB PXYLP1 QNG1 QRSL1 R3HDM1 RAB11A RAB11FIP1 RAB11FIP5 RAB22A RAB27B RAB2A RAB3B RAB5C RAB8A RABEP1 RABGAP1 RACGAP1 RAD18 RAD23B RALGDS RAPGEF5 RAPGEFL1 RASAL2 RASGEF1A RASSF2 RB1CC1 RBBP7 RBBP9 RBL1 RBL2 RBM12B RBM44 RCOR3 RDX RECK REEP3 RELA RELCH RELL1 REST RETREG3 RFLNA RFX3 RGL1 RGMA RGMB RGS9BP RHOC RIMKLA RNASE4 RNASEL RND3 RNF216 RNF38 RNF6 RNH1 ROCK2 RORA RORB RPS6KA1 RPS6KA3 RPS6KA6 RRAGD RSBN1 RSBN1L RSF1 RTL6 RTN1 RUBCN RUNX1 RUNX2 RXFP1 RYR2 SAMD12 SAR1B SBNO1 SC5D SCARA5 SCN2A SDC1 SEC16A SEC16B SEC22C SEC23A SEMA3C SEPTIN3 SERF1A SERF1B SERPINB12 SERTAD2 SETBP1 SETD7 SETD9 SH2D7 SH3GLB1 SH3TC2 SHC4 SHCBP1 SIK1 SIRPA SKIDA1 SLAIN1 SLAIN2 SLC14A1 SLC15A2 SLC16A10 SLC16A6 SLC16A9 SLC17A6 SLC22A23 SLC22A3 SLC24A2 SLC25A36 SLC33A1 SLC35E1 SLC39A6 SLC40A1 SLC43A2 SLC45A2 SLC46A3 SLC49A4 SLC4A8 SLC6A13 SLC6A9 SLC9A7 SMAD2 SMARCC2 SMIM14 SMNDC1 SMU1 SMYD2 SNIP1 SNRK SNTB2 SNX21 SNX5 SNX8 SOD1 SON SOS1 SOWAHC SOX6 SPACA4 SPIDR SPOP SPOPL SPRED1 SPRYD3 SPTLC2 SQSTM1 SRCIN1 SRPRB SRSF3 SS18L1 SSX2IP ST3GAL1 ST3GAL5 ST7L STK33 STXBP5L SUCO SUV39H1 SUZ12 SYDE1 SYDE2 SYNC SYNPO2 SYTL4 TAGAP TANC1 TAOK1 TAPT1 TARDBP TBC1D2 TBC1D20 TBC1D8B TBCEL TCAIM TENM2 TESK2 TET1 TET2 TET3 TEX2 TFAP4 TFEC TGFBR2 TGM2 THAP5 THAP6 TIAM1 TIMM17A TIMP3 TIPARP TLCD3A TLE4 TMEM100 TMEM123 TMEM167A TMEM170B TMEM183A TMEM62 TMEM64 TMEM86A TMTC2 TMUB2 TNFAIP1 TNIK TNKS2 TNRC18 TNRC6C TOP3A TOX TOX3 TP53INP1 TP63 TP73 TRAPPC14 TRDMT1 TRDN TRERF1 TRIB1 TRIM36 TRIM38 TRIM6 TRIM66 TRIP11 TRMT9B TRPS1 TRPV6 TSEN34 TSHZ2 TSHZ3 TTPAL TUSC2 TWF1 TXNIP UBE2B UBE2J1 UBE2Q2 UBE2W UBE3A UBN1 UBR3 UHMK1 UHRF2 ULK1 UNC80 UNK UNKL UQCC3 UQCC4 UQCC6 USB1 USP16 USP24 USP38 USP46 USP9X VDR VEGFA VLDLR VPS35 VPS53 VSX1 VTI1A VWA5A WDR26 WDR37 WDR5B WEE1 WFS1 WNT9B YOD1 YPEL2 YTHDF3 ZBTB11 ZBTB18 ZBTB21 ZBTB25 ZBTB33 ZBTB41 ZBTB43 ZBTB5 ZBTB6 ZBTB7A ZBTB9 ZC3H12C ZC3H13 ZCCHC24 ZDHHC8 ZFHX4 ZFP1 ZFP91 ZFPM1 ZFPM2 ZFX ZFYVE26 ZKSCAN1 ZMYM2 ZMYND11 ZNF148 ZNF2 ZNF224 ZNF230 ZNF25 ZNF250 ZNF260 ZNF264 ZNF362 ZNF367 ZNF385A ZNF500 ZNF512B ZNF530 ZNF532 ZNF568 ZNF652 ZNF664-RFLNA ZNF704 ZNF711 ZNF714 ZNF75A ZNF77 ZNF776 ZNF800 ZNF805 ZNF827 ZNFX1 ZNRF3 ZRANB1 ZSCAN12 ZXDA ZXDB
